Gene lists read by software from the paper's tables and supplementary files (Rummagene). Names were converted to human gene symbols, whatever the organism studied; row order is not kept.

Genes (94): ACP3, ADA, ADA2, ADK, ADORA1, ADORA2A, ADORA2B, ADORA3, AHCY, AK1, AK2, AK3, AK4, AK5, AK6, AK7, AK8, AK9, ALPG, ALPI, ALPL, ALPP, AMPD1, AMPD2, AMPD3, CD38, ENPP1, ENPP2, ENPP3, ENPP4, ENTPD1, ENTPD2, ENTPD3, ENTPD4, ENTPD5, ENTPD6, ENTPD7, ENTPD8, NME1, NME2, NME3, NME4, NME6, NME7, NT5E, P2RX1, P2RX2, P2RX3, P2RX4, P2RX5, P2RX6, P2RX7, P2RY1, P2RY11, P2RY12, P2RY13, P2RY14, P2RY2, P2RY4, P2RY6, PDE10A, PDE11A, PDE1A, PDE1B, PDE1C, PDE2A, PDE3A, PDE3B, PDE4A, PDE4B, PDE4C, PDE4D, PDE7A, PDE7B, PDE8A, PDE8B, PNP, PRKAR1A, PRKAR1B, PRKAR2A, PRKAR2B, RAPGEF1, RAPGEF2, RAPGEF3, RAPGEF4, RAPGEF5, RAPGEF6, SLC17A9, SLC28A1, SLC28A2, SLC28A3, SLC29A1, SLC29A2, SLC29A3
Column: v1.xml-Table_1-Gene_name

Paper: PMC7047539
